Gene lists read by software from the paper's tables and supplementary files (Rummagene). Names were converted to human gene symbols, whatever the organism studied; row order is not kept.

Genes (5): C3 C4A C2 C6 C5
Column: ja4c11897_si_001.pdf-7-Unnamed_0

Paper: PMC11528414
